Source: Rummagene, which extracts columns of genes from supplementary tables. Genes are given as human symbols even where the study used another organism, and not in the table's order.

Genes (21): REG4, SMPD1, CEACAM6, TFF2, AGRN, ADAMTSL2, OCLN, ALPP, RNASE6, TNFSF13B, PIGR, ALDH3A1, FABP1, ACE2, TFF1, GCHFR, MSLN, MMP12, GDF15, FGFR2, TREM2
Column: Supplementaryfile1.docx-9-Protein; Supplementaryfile1.docx-10-Protein

Genes (144): GALNT2, GGH, C1QL2, CNTN2, CDCP1, CD177, THBS2, VWA1, CD7, POMC, PTH, PTPRZ1, COLEC12, REG3A, CCL3, OGN, LILRA3, TFF1, MME, TRIM24, COL15A1, FASLG, MEPE, CCL2, CPA4, C4BPB, CALB1, NELL1, ATF2, EGFLAM, SPINK5, ATP6AP2, CRLF1, GHRL, CCL18, MMP12, IL31RA, CCL7, CEACAM1, GAST, NOTCH2, HS6ST1, CCL28, LY6D, L1CAM, TSPAN7, PZP, TFRC, ANGPTL2, CTRL, CBLIF, DCBLD2, CPB2, KRT5, QPCT, SMPD1, SERPINA11, SELPLG, IL18, IL7R, NEFL, PALLD, CD300LF, CRYBB2, DAPK2, MFAP3L, GPR15LG, PDXDC1, NCR1, OSMR, ART3, SEZ6L, RTN4R, EFEMP1, SLC34A3, RAP1A, IL1RAP, LECT2, SLC16A1, PTPRF, PAEP, ADAMTS13, BGN, DCC, MATN3, BST2, AHNAK2, TNFRSF10C, CA3, LPA, LTA, PCDH9, MARCO, GNLY, CD48, GFAP, HRAS, MEP1A, EDA2R, GDF15, SCG2, CGA, ACP5, CRIM1, TNFRSF11A, NTRK2, PKD1, HMMR, AFAP1, SEMA3F, SERPINA12, HMCN2, CA14, NCLN, IGFBP3, CNTN3, DKK3, COL2A1, COL3A1, RABEPK, TTR, EIF5A, SFRP1, SPINK2, ARID4B, NOS3, ANGPTL1, PRR4, CREB3, CNTN1, SHD, ITIH3, SCARF2, KIR3DL2, CD300A, STC2, THRAP3, CCL24, TNFSF12, CD27, RSPO3, PRG3, ADAM12, CRTAC1
Column: Supplementaryfile1.docx-20-Protein

Paper: PMC13619841
